Source: Rummagene, which extracts columns of genes from supplementary tables. Genes are given as human symbols even where the study used another organism, and not in the table's order.

Genes (6): EGLN1, EPAS1, HIF1A, HIF1AN, NFE2L2, PPARA
Column: fphys-10-00059.nxml--Gene
Caption: From **Table 2**  Allele frequencies in cases and controls and odds ratio estimates for HA appetite loss riskPPARAEPAS1EGLN1HIF1AHIF1ANNFE2L2

Paper: PMC6369186
